Paper: PMC8594157
Source: Rummagene, which extracts columns of genes from supplementary tables. Genes are given as human symbols even where the study used another organism, and not in the table's order.

Column: 13046_2021_2166_MOESM7_ESM.xlsx-Sheet1-Table_S1_Oligonucleotides_used_in_the_experiments
Caption: expression was normalized to RPS20 and bACTIN genes. Oligonucleotides are listed in Supplementary Table **S1**  Additional file 7: Table S1. Oligonucleotides used in the experiments
Genes (12): ACTB, CNTN1, COL1A1, COL21A1, COL4A1, COL4A2, MMP2, MMP7, RPL21, RPS20, SNAI2, SPON1
